Paper: PMC6559121
Gene lists read by software from the paper's tables and supplementary files (Rummagene). Names were converted to human gene symbols, whatever the organism studied; row order is not kept.

Column: Table_1.xlsx-Sheet1-Unnamed_1
Caption: top 5% of significantly enriched proteins (protein list and associated statistics are available in **Supplementary Table 1**)  Specific common neighbours of CFTR interactor sets  Click here for additional data file
Genes (474): ABCC1, ABCE1, ACADM, ACTA2, ACTB, ACTG1, ACTN1, ADRB2, ADRM1, AGO1, AGO2, AGO3, AGO4, AHSA1, AIMP2, AIRE, AKT1, AMBRA1, AMFR, ANLN, ANXA2, AP2M1, APBB1, APP, ARF6, ARRB1, ARRB2, ASB3, ATOH1, ATP6AP2, AURKA, BAG3, BAP1, BCAR3, BRCA1, CAD, CAND1, CANX, CAPN1, CAPNS1, CAPZA2, CBL, CCDC74B, CCDC8, CCT2, CCT4, CCT6A, CCT6B, CD81, CD9, CDC20, CDC73, CDH1, CDK1, CDK2, CDK5, CDK9, CDKN1A, CDKN2A, CEP250, CEP57, CEP76, CFTR, CHEK2, CLN3, CLTC, CNBP, COPS5, CRK, CRY1, CRY2, CSE1L, CTNNB1, CUL1, CUL2, CUL3, CUL5, CUL7, DBN1, DCUN1D1, DDOST, DDX1, DDX24, DDX3X, DDX41, DERL1, DHX9, DNAJA1, DNAJC7, DNM2, DUX4, DYRK2, E2F3, EEF1A1, EEF1D, EEF2, EFTUD2, EGFR, EIF1B, EIF2S1, EIF3A, EIF3C, EIF3CL, EIF3H, EIF3I, EIF3K, EIF4A3, ELAVL1, EMD, ENO1, EPRS1, EPS15, ERBB2, ERBB3, ERRFI1, ESR1, ESR2, ESRRB, FAF2, FBXO25, FBXO6, FBXW11, FERMT2, FLNA, FLOT2, FN1, GABARAP, GABARAPL1, GABARAPL2, GAN, GAPDH, GH1, GNAI2, GNAI3, GRB2, GRK5, GTPBP4, GZMA, H1-1, H1-4, H1-6, H3C1, HDAC5, HDAC6, HIF1A, HNRNPA1, HNRNPK, HNRNPM, HNRNPR, HSD17B12, HSP90AA1, HSP90AB1, HSP90B1, HSPA1A, HSPA4, HSPA5, HSPA6, HSPA8, HSPB1, HSPH1, HTR7, HTT, HUWE1, ICAM1, IFI16, IFT54, IGSF8, IKBKE, IKBKG, ILF2, ILK, IPO5, IPO9, IQCB1, IQGAP1, IRAK1, ISG15, ITGA4, KARS1, KPNA1, KPNA6, KRT1, KRT16, KRT27, KRT3, KRT8, LARP1, LDHB, LGALS3, LGALS3BP, LGR4, LIMA1, LIMK2, LMNA, LRRK2, MAGEB2, MAP1LC3A, MAP1LC3B, MAP3K1, MAP3K14, MAP3K3, MAPK1, MAPK10, MAPK13, MAPK6, MAPRE1, MATR3, MCM5, MCM7, MDM2, MECP2, MEPCE, METTL23, MID1, MISP, MKS1, MSN, MTCH1, MTNR1A, MYBBP1A, MYC, MYH9, MYO18A, MYO19, MYO1C, MYOC, NCSTN, NDRG1, NEDD8, NES, NF2, NFKB1, NFKB2, NHERF2, NOLC1, NOS2, NPM1, NTRK1, NTRK3, NUCLEOLIN, OBSL1, OFD1, OTUB1, PA2G4, PABPC1, PABPC4, PAN2, PARP1, PAXIP1, PC, PCBP1, PCK1, PCSK9, PDIA3, PGK1, PINX1, PLEC, POT1, PPM1D, PPP1CB, PPP2R2B, PPP5C, PRKAB1, PRKCA, PRKCD, PRKN, PSMA1, PSMA2, PSMA3, PSMA4, PSMA5, PSMB1, PSMB5, PSMB8, PSMC1, PSMC2, PSMC3, PSMC4, PSMC5, PSMC6, PSMD1, PSMD10, PSMD11, PSMD12, PSMD2, PSMD3, PSMD4, PSMD6, PTEN, PYM1, RAB2A, RAB7A, RACK1, RAD21, RAD23A, RAD23B, RAD52, RANBP2, RANBP9, RC3H1, RCC1, RDX, RELA, RELB, RIPK2, RIPK3, RNPS1, RPA2, RPA3, RPL10, RPL10A, RPL10L, RPL11, RPL12, RPL13, RPL13A, RPL14, RPL15, RPL17, RPL18, RPL18A, RPL19, RPL21, RPL23, RPL23A, RPL24, RPL26, RPL26L1, RPL27, RPL27A, RPL28, RPL29, RPL3, RPL30, RPL31, RPL32, RPL34, RPL35, RPL35A, RPL36, RPL37A, RPL38, RPL4, RPL5, RPL6, RPL7, RPL7A, RPL7L1, RPL8, RPL9, RPLP0, RPLP1, RPLP2, RPN1, RPS10, RPS11, RPS12, RPS13, RPS14, RPS15, RPS15A, RPS16, RPS18, RPS19, RPS2, RPS20, RPS21, RPS23, RPS24, RPS25, RPS26, RPS27, RPS27A, RPS27L, RPS28, RPS29, RPS3, RPS3A, RPS4X, RPS5, RPS6, RPS6KB2, RPS7, RPS8, RPS9, RPSA, RTP5, RUVBL1, RUVBL2, SART3, SEM1, SERBP1, SF3A2, SF3B1, SF3B3, SFN, SHC1, SIRT1, SIRT7, SLC25A3, SMAD2, SMURF1, SNCA, SND1, SNRPD1, SNU13, SNW1, SOX2, SPTAN1, SRRM1, SRRM2, SSBP1, STAU1, STIP1, STK4, STOM, SUZ12, SVIL, SYNCRIP, SYNPO, TAB1, TAGLN2, TARDBP, TCP1, TCTN3, TGM2, TIA1, TLN1, TMEM63B, TNFRSF1A, TNFRSF1B, TNIK, TP53, TP63, TPM3, TPM4, TRADD, TSC22D1, TSG101, TUBA1A, TUBA1B, TUBA1C, TUBA4A, TUBB, TUBB3, TUBB4B, TUBG1, TUBGCP3, TWF2, TXN, TXNL1, TYK2, UBA1, UBASH3B, UBC, UBL4A, UCHL3, UPF1, USP19, VARS1, VCAM1, VCL, VCP, VDAC1, VHL, WWOX, WWP2, XPO1, XRCC6, YBX1, YWHAG, YWHAQ, YWHAZ, ZNF746

Column: fphar-10-00619.nxml--Gene_name
Caption: this list to 25%, selecting 11 possible hits for validating the proteins listed in **Table 3**  Hits selected for validationGABARAPL1GABARAPGABARAPL2NOS2LRRK2NF2ILKSMURF1UBASH3BCUL3IQGAP1
Genes (10): CUL3, GABARAP, GABARAPL1, GABARAPL2, ILK, LRRK2, NF2, NOS2, SMURF1, UBASH3B

Column: fphar-10-00619.nxml--Gene
Caption: this list to 25%, selecting 11 possible hits for validating the proteins listed in **Table 3**  Hits selected for validationGABARAPL1GABARAPGABARAPL2NOS2LRRK2NF2ILKSMURF1UBASH3BCUL3IQGAP1
Genes (11): CUL3, GABARAP, GABARAPL1, GABARAPL2, ILK, IQGAP1, LRRK2, NF2, NOS2, SMURF1, UBASH3B
